Paper: PMC12230005 (part 1 of 7)
Gene lists read by software from the paper's tables and supplementary files (Rummagene). Names were converted to human gene symbols, whatever the organism studied; row order is not kept.

Column: Table2.xlsx-Erythroid_precursors-names
Genes (856): ARL4C, CAPZB, MAPRE1, SF1, CDKN2D, CD52, AMD1, IL32, PDCD4, VAPA, SRSF5, PTP4A2, RIOK3, RBM38, TLE5, ATF7IP2, RHOH, PRNP, PRDM1, CALM2, SOCS1, NFE2L2, LRP10, ITM2A, TRAPPC1, EIF3M, COX4I1, SNRPA1, EIF3K, CALM1, HBA1, RWDD1, RAN, CXCR4, PTGES3, FAU, SLC25A3, NDUFA6, DMTN, SEPTIN7, RPS27, RPL18, EMD, DCP1A, MIDN, FIS1, SEM1, CHCHD10, DCTN6, RBM3, NOL7, GPSM3, FXYD5, EZR, SPOCK2, YWHAZ, HSP90AA1, ALAS2, ARPC3, HLA-A, GNAI2, RAB7A, TMEM219, ACTG1, ARPC2, EIF3L, SLC25A36, SMIM26, CLEC2B, MPHOSPH8, ARF6, BBLN, SNRPC, RPS3A, SRSF3, HSPA8, EIF3D, ARID4B, FAM107B, GABARAPL2, TOMM22, RPL27A, RPL8, GSTK1, LEPROTL1, TRIM58, MAL, SLC2A3, PPIA, KIF2A, BNIP2, BRI3, PTGER4, TIMP1, AHSP, DCTN3, SKAP1, RPS24, CD99, ATP5MK, CCDC85B, TESC, TMSB4X, MED30, FOS, G3BP2, CD48, SIN3A, MZT2B, TAPBP, ANXA11, MICOS10, SARAF, EIF3I, B2M, TXNIP, PABPC1, JTB, SEPTIN1, SS18L2, ATP5F1A, WHAMM, RPL6, H1-10, CD69, RGCC, FLNA, SMIM12, IER5, TP53INP1, SELL, TAGLN2, EIF4A2, OPTN, TGFB1, ELOC, RPL21, TMSB10, PKM, ATP5IF1, ITM2B, LIMD2, CDC42, DNAJB6, SNN, RBIS, LSM5, FLT3LG, PPP1CC, ATP5F1C, SBDS, TMEM259, TUBB, KRT10, HNRNPA0, HMGN2, HBQ1, FYB1, PPBP, RHBDD2, SIRAL2, TNFAIP3, DPP7, WIPF1, RPS4Y1, TPM3, SYPL1, PPP1R2, CD7, REL, TOMM7, PPIG, ABHD14B, SNRPD2, CD247, SH3BGRL3, ARF1, PSIP1, SF3B6, UBXN1, PSMB1, TAMALIN, NDUFB11, CDC42SE1, MTURN, ATP5F1E, VIM, UBE2D2, MED10, LAMTOR4, CRIP1, ATP5PB, STAT4, KLF2, EEF1A1, RALBP1, GUK1, RPLP2, NOP53, PIM3, ZNF292, MZT2A, KLF6, SUB1, EAPP, RPS20, UBA52, ARL6IP5, DUSP11, GIMAP7, EIF1AX, NFKB2, VCL, HNRNPC, BUD31, HSD17B11, PHF1, RPL37A, RBM25, LSP1, NAP1L1, TRAM1, EEF1B2, EVI2B, MIMS2, RNF213, SVIP, LAMTOR1, SRRM2, HNRNPH1, H2AZ1, HLA-C, SRGN, HMGN1, SSR4, PTPRC, SET, ATP5MC3, RPS27A, UBE2N, SLC4A1, AIF1, S100A4, SEC14L1, HLA-E, ZFAND1, SELENOT, MYL12B, YBX3, UBC, MT-ND6, EIF4A1, NSA2, HNRNPUL1, ANXA1, MX1, RAP1B, RPL34, LYL1, SOCS3, JMJD1C, RPL38, RPS25, IDI1, CD37, EIF1B, PIP4K2A, CYTIP, EIF5A, TECR, TMBIM6, GSPT1, NECAP2, TUBA4A, SNRPF, ARID5A, PAIP2, RAB2B, UBE2D3, CDC42SE2, HBM, CD3E, SLC38A5, EEF1D, PBXIP1, FERMT3, CCNI, EIF3F, TMED10, HEBP2, LDHB, ATP5PD, H1-2, RPS16, SDCBP, IRF2BP2, RPL5, CDK13, LY6E, GMPR, BSG, HMGB1, HNRNPF, POLR1D, CCT4, COXFA4, SUMO2, COX8A, COMMD6, GGNBP2, MGAT4A, IKZF1, RHOA, H2AC6, CAMLG, TCF7, PGRMC1, CYLD, MAN1A1, FTL, TSTD1, RPL26, CAVIN2, LAPTM4A, NACA, CPEB4, CHCHD2, NCOR2, ZNF800, ISCU, EID1, RPL7A, CCDC59, HNRNPDL, HSPA9, DAZAP2, DDX24, RPS11, SH3YL1, FTH1, RPL14, RSL1D1, CD3G, BEX3, SRSF6, SPCS1, COX7A2, MRPL54, CDC34, HBD, RPL37, FBXO33, CAP1, EIF1, CD2, DCAF12, COMMD7, PFN1, LSM14A, MPC2, H2AZ2, TMEM256, LRRFIP1, TUFM, ERP29, CD74, BTG3, RPL19, RCAN3, BIRC2, CD47, ZC3H15, RNPS1, HNRNPK, PHB2, ARLN, SIVA1, DEK, TBCA, RGS10, SNRPB2, TMEM50A, RPL18A, CMPK1, NFKBIA, ZFP36L2, ELF1, RPL41, ZBTB7A, ATP5F1D, SMDT1, ATRAID, RALY, RPL30, HEMGN, EIF3G, TMEM123, GBP5, NDUFA1, HNRNPM, LTB, MOAP1, TAF10, SPINT2, GTF3A, ZFP36L1, OCIAD2, KLF9, COX7C, SELENOK, RNF126, SNW1, PER1, MYL12A, SNU13, CYCS, BLVRB, MT-ND4L, NDUFB8, NKTR, MCUB, TMC8, DNAJB1, CIRSR, BUB3, HLA-DPB1, CA1, SGTB, ATP6V1F, MARCHF2, S1PR1, CHMP4A, COPS2, UBXN6, PSMC5, RPS18, LMAN1, LDHA, NPM1, SLC2A4RG, ARHGAP45, IGBP1, HLA-B, BIN2, ANAPC16, ZNF331, NUDT16L1, BAG1, GLUL, RPL32, JOSD1, CIRBP, UBALD2, PDZK1IP1, LSM7, ESD, ETS1, HCST, JAK1, CARD19, C1QBP, ANP32B, RPL15, OAZ1, STK17A, ALKBH5, TRIM22, FHIT, NFIX, RPSA, RPS12, MRPL9, ARHGDIA, RPL11, PCNP, GADD45B, EIF2S3, CNOT1, SPARC, NDUFS5, OST4, CMTM6, UCP2, ANKRD28, FBL, RPL36, PIK3IP1, UQCR11, TTC39C, MYADM, RPL29, SAT1, HSPB1, RPL28, TSPAN5, CLK1, SEPTIN9, RPL7, EIF1AY, ODC1, SRRM1, PAPOLA, SNRPB, CD83, ABRACL, WTAP, IFI44L, MBNL1, GRK2, DPM2, WARS1, KRAS, ATP5PO, RASGRP2, CALM3, NSMCE3, MZB1, VAMP2, ATP5MG, MT-ND5, SSR2, YWHAQ, ALKBH7, PRDX2, RSL24D1, RPL4, JUNB, ANP32A, RPS21, RPL23A, C9orf78, BEX4, UBE2I, SELENBP1, SNRPN, UXT, STRADB, FKBP5, RPS15A, GCC2, COX14, ACTN1, ATP5MC2, TUBA1A, RPL39, COX7A2L, EIF4B, MBD2, CNBP, UQCRH, BCAS2, NUCKS1, BCL7B, RNF166, ICAM3, SELENOW, ZFP36, GTF2B, RPS5, RTRAF, RPS15, LSM2, PSMA7, ATP6V1G1, RPLP0, EIF4G2, GAPDH, DEGS1, BTF3, SUN2, NCK2, SAP18, NOP58, RPS23, PTP4A1, RGS18, SUMO1, PDIA4, PIM2, RPL23, PGK1, BIN1, RPS8, SF3A2, CHURC1, PCBP1, PCBP2, ATP5PF, BTG2, RAC1, OSER1, ARPC1B, HNRNPU, SIGIRR, ARRDC2, NDUFB4, TMEM243, BZW1, RPS14, MDH2, PNRC1, SNCA, DUSP1, GNG11, HBB, EPB41, CIB1, IER2, CBX3, CYTH1, ABI1, WNK1, CDC14A, NRGN, PFDN2, FOXN3, S100A8, RAC2, ATP5F1B, IL7R, SON, CD5, CCND3, RPL12, TRIR, METTL9, H3-3B, ILF2, MAGOH, SH3BGRL, NR1H2, COTL1, TBC1D10C, HIGD2A, BTG1, CTSW, EIF3E, ATP5MJ, LAT, CTSB, GDI2, RPS9, ZRANB2, PNPT1, SF3B1, CSDE1, MAP3K7CL, RPL35, NR4A2, CORO1A, HAGH, DDIT4, UBE2L3, EXOSC6, SCAND1, VCF1, RBM8A, HNRNPD, NDUFA5, COX6C, REX1BD, EPB42, IFI16, EVL, HINT1, PAXX, CAMTA1, EIF3H, LAPTM5, RPS29, ACTB, RPL9, KMT2E, CISD2, CYBA, TMF1, CFL1, SUMO3, EIF2A, SNRK, RPL10, HBA2, SNRPG, RPL36AL, PCIF1, RPL24, RBMX, PFDN5, SLC25A5, TREML1, LGALS3, MAX, HSPE1, NDUFA2, SLC25A37, CNN2, ARHGEF1, RPS13, GNAS, NELL2, JUND, COX6B1, TOMM20, DYNLT3, PCSK7, VPS28, YPEL5, IK, C19orf53, CCL5, APEX1, CUTA, SNRPD1, FNBP1, BCLAF1, ARHGDIB, TMA7, S100A10, PLAAT4, GPX4, HNRNPA1, RACK1, FECH, RPL13A, RNMT, NOSIP, PPDPF, RPL27, CD8B, STK4, PF4, C11orf58, GLRX5, LITAF, UBE2B, RPS3, COX5B, RPL10A, ARF5, LEF1, RPS10, CD44, PEBP1, TPT1, CLU, BRK1, SLC25A6, EPC1, ACRBP, HNRNPH3, SERF2, RPS6, BCL7C, SRP14, MAPK1IP1L, TSC22D3, ARL6IP4, AIMP1, UQCRFS1, SERP1, TOP1, TMED2, AIP, RPS2, RPL22, YBX1, MPP1, PRDX6, RPL36A, EMP3, STK17B, CCS, C12orf57, LSM8, RPL35A, SRP9, H3-3A, PARK7, BPGM, RPL13, SYF2, SSB, BNIP3L, DDX5, FOXO3, RBBP6, GMFG, RIPOR2, PSMD7, PRPF40A, PSME1, BCL11B, FGFR1OP2, GRAP2, PPP1CB, SLC1A5, HBP1, TUBB1, DRAP1, NR3C1, EDF1, JUN, MARCHF8, ITPKB, RHOG, BCL2L1, DDX6, SEPTIN6, SINHCAF, DUSP2, POLR2I, CCR7, ZNF428, RPL17, PAG1, FMNL1, EML4, GZMM, RPL3, S100A9, F13A1, MORF4L1, LCK, RNF114, MMD, SLC25A39, RPS28, FBXO7, CD3D, UFC1, H4C3, RPS19, PTMA, HMGB2, XRCC6, USF2, RNF10, BEX2, NINJ1, RPS7, APRT, SERBP1, SQSTM1, UBL5, NDUFB9, RPS4X, RPL31, S100A6, MKRN1, SF3B5, PPA1, FOXP1, EEF2, RPLP1, IRS2, UQCRB

Column: Table2.xlsx-Hematopoietic_stem_cells-names
Genes (1232): TRIR, SATB1, FKBP5, GSPT1, AP1S2, BLOC1S4, RPL29, ATF4, PEBP1, RBCK1, GHITM, USP36, MAZ, TRAF3IP3, ZNFX1, BTG2, VPS4B, RBM17, CNOT6L, BST2, HLA-F, GIT2, SSB, LY6E, TSPAN14, TLE1, SMG1, MAP4K4, RAB7A, MKRN1, HERPUD1, EIF2AK2, RNF19A, G3BP2, PKN1, JAK3, RTCB, ORAI2, GCA, CAPG, EEF2, RESF1, CCNI, NCBP2AS2, PLAC8, N4BP1, TAF4B, PPP3R1, ARHGEF3, CDKN2D, TSHZ2, MKNK2, CHMP2B, TLN1, GOLGA4, JUN, RPS26, IFI44, ATP5MC2, LTB, ABHD17A, HSPB1, NSF, CMPK2, RB1, APH1A, RYK, YWHAQ, DDX60, LINS1, N4BP2L2, NCOA4, LAP3, MRPL42, DCP1A, FBRS, GPBP1, PPHLN1, CD3E, CNDP2, TUFM, IDI1, SH3BGRL, NIFK, CD19, GMFG, PMPCB, TNFAIP3, CSNK1A1, DYNC1H1, PRKDC, JOSD1, PSME1, PHACTR1, TNRC6B, HPGD, UBE2H, LGALS9, CPNE3, CIRBP, PTPMT1, SERPINB1, STK4, CD79A, DTX3L, IK, SAT1, GBP1, THYN1, TUBB, PNRC2, SYTL1, MYCBP2, BRIX1, MED4, WIPF1, BIN2, FNBP4, IL16, ITGAE, RBL1, COPS9, JUNB, CLEC2D, FTH1, HLA-DRA, SKAP1, CFLAR, DDRGK1, NR4A1, SVIP, HSPA8, DYNLL1, ILF3, HLA-DMA, SH3BGRL3, PGAM1, ANKRD13D, RAB11A, PEX2, DPEP2, GPSM3, ZMYM2, R3HDM4, CASK, PTCH2, CCDC88C, STAT4, ARF6, PDK1, PPP1R2, HHEX, SS18L2, RGCC, MT-ATP8, GDI2, DDX10, LYRM2, TSC22D4, PPP1R16B, BRAF, EIF1B, HLA-DQA1, EIF3D, VPS28, PER1, AATF, SET, DNAJC21, SFT2D2, SMIM26, AFF3, SLC25A3, S100A4, MIF, MOB1A, ARPC4, H2AZ2, CLIP1, NPM1, GRK3, HSP90AB1, UBE2G1, TUBA4A, DIAPH1, KLF11, CYB5R3, ARAP2, LY9, ARRB2, RTN4, PNO1, FIS1, EBNA1BP2, ATP5F1B, PSME2, SNX2, FAS, HBB, BIRC3, RPS3A, ANKRD10, BNIP3L, PTMA, ELF2, LAPTM4A, SPATS2L, IFIT3, ZNRD2, TCERG1, DBI, EHD4, OASL, GABPB1, UBE2R2, MBD2, ARPC3, SFSWAP, PLEKHJ1, UBXN4, UAP1, AEN, PDLIM1, CDC14A, PRR13, MYO1G, PPP4C, RELB, GPX4, HSH2D, RPL10A, ARHGAP15, SKI, RNF126, OSBPL10, MYC, MT-ND6, KDM6B, UBXN1, UBE2D2, ABRACL, RBBP6, GNA12, PRRC2C, ERP29, MAP2K2, KXD1, RPL3, H3-3B, BCL7B, CTSS, ARHGDIB, ATOX1, CHMP2A, C12orf75, NCK2, DDX18, LAMTOR5, INSIG1, ECE1, PLIN2, FKBP11, CALR, PI4K2A, NFKBIB, GNAI2, SECISBP2, ZNF75A, ATP5PO, CD38, ARF1, ANAPC16, ATP5PD, B4GALT1, PACS1, TACC1, YIPF4, ARID4B, APOL3, NDUFA3, ESD, CYTH1, LCOR, MORC3, XBP1, RPS3, MIDN, C9orf78, LRPPRC, OGT, ARID5B, LSM14A, CSTB, WARS1, RAP1GDS1, ARHGDIA, LSM7, TSPYL1, MTR, RAP1A, SHFL, SAMD4B, FTL, SUB1, SH3YL1, CHST11, HSPA5, MAN2A1, RSAD2, RERE, PNPLA8, WDR74, OAS3, CMIP, HNRNPUL1, KLF10, PLSCR1, ICOSLG, NOP58, NSMCE3, ATP5MG, RANBP2, CEBPB, STING1, ELP5, CSRNP1, C8orf33, TRIAP1, TAPT1, ZNHIT3, PPP6C, RBMS1, SCAND1, COX7C, CFAP20, TOPORS, STAT2, HADHA, EIF3J, IRF8, RFC1, ELMO2, TRIM21, IKZF3, ANXA6, SERBP1, TYMP, NCK1, BCL2L11, CAMTA1, SBDS, GLO1, SRSF10, LPIN2, BHLHE40, ALKBH5, CAPN7, REL, USP25, MBP, CFAP97, MRPS21, PSMD8, FCHSD2, SUPT16H, RPS4Y1, P2RY10, NDUFA5, MIER1, TNPO1, SMCHD1, LPIN1, HMGN2, CHLSN, WDR45B, CAPNS1, TUBB2A, RNF166, CMC2, KMT2E, BCCIP, ZNF480, RNF213, EIF3H, SYNJ2, VPS26A, GYG1, VIM, STAT1, SMARCA5, LAT, CRYBG1, ABT1, RAD23A, CD70, KIAA0040, MT-ND3, SLC37A1, RC3H1, DTD1, RNF11, CXCR4, PTPN2, ZRANB2, ATP5PB, H3-3A, HERC5, GRK2, CD37, PBXIP1, MIB2, PBDC1, ARRDC2, PPP1R10, SRPK2, TBCC, TRIM44, BBLN, HAPLN3, BCAP31, DDX21, RBM26, ARPC5L, HNRNPA1, TAX1BP1, CYFIP2, EMD, GMFB, GBP2, EIF3F, VAMP2, IKZF1, FNBP1, TCOF1, MX1, POMP, LMBR1L, FOXN3, H2AJ, LAMP3, CD82, DNAJB6, SERF2, PTS, TRAPPC10, FBXW7, PTPN1, PARP8, ATP5MC3, TAPBP, CACYBP, MALT1, YWHAB, HCST, RNASEH2C, STAG2, NUCB1, PTP4A1, C16orf54, UQCRB, CCDC6, IFITM3, DBF4, CFL2, ABCE1, PLCG2, CAMK2D, TMEM50A, PSAP, UQCRFS1, NOSIP, BCL10, PMAIP1, TMEM248, KDELR1, PFDN2, REST, YY1, LAG3, RASGRP2, HAUS3, BCAS2, CHST12, HSPE1, GPR155, UQCR10, CD53, PABPC1, OAS2, CAPN2, NDUFB11, SLC7A5, FUBP1, RALY, ZFAND1, MT-ND1, HVCN1, ECPAS, CTDNEP1, ATF3, CRIP1, ATP5F1C, VPS29, ELK3, MATK, RASSF1, H1-10, PARP12, ITK, ISG20, SAMD9, SMDT1, MT-ATP6, DDX20, FCGRT, UBE2L6, CCDC71L, PCBP1, MAP1LC3B, NR1H2, SYNE2, BRK1, MX2, SF3B6, TMEM107, HMGB2, CRBN, PGGHG, CAPZB, ADI1, CD27, CD79B, DLD, HNRNPM, HLA-C, JUND, PRKCB, IFI16, MUL1, SECISBP2L, TMEM123, BCL7C, RHOG, GGA1, SKP1, BASP1, RPS6KA3, UCP2, UBXN2A, CXXC5, RPL10, GLUL, FYB1, THAP7, AP3B1, SLTM, ZNF106, OXA1L, MRPL22, TCEAL8, H1-2, TASOR2, SNRPD2, EFHD2, FUNDC2, TOP1, HNRNPA0, BTG3, SLC3A2, SPPL2A, BABAM1, XRN2, HNRNPD, UBE2N, SP140L, LDHB, DUSP8, HLA-E, EIF3I, MGST3, ZFP36, DCAF13, TSEN15, AKAP13, PNRC1, CD99, NR4A2, IGBP1, CBX4, GAPDH, FLOT1, UBE2B, CIB1, ICE1, UBASH3B, MAX, TRIM22, AFF1, RHOF, HLA-DPA1, MED28, CHPT1, COX6B1, LUC7L3, BIN1, NOLC1, UBE2S, TMEM242, SNU13, NFKBID, PABPN1, CIMAP1B, RPL5, FABP5, PPM1K, PDIA6, MARCHF7, SYTL3, TCF25, CTSD, ATP5F1A, NECAP2, CYCS, SELENOT, PML, ERH, PTGES3, AQP3, RPL4, NONO, HNRNPA2B1, MEAF6, HELZ2, KPNA5, RNF125, ZNHIT6, ANKRD11, PPP1CC, CDC42, CD5, BUB3, CORO1A, PLAAT4, MAPRE1, CAST, PLP2, FCER1G, PIM3, IFITM2, GNB4, UBE2M, GPR183, HEBP2, TGFBR2, TMPO, SLC2A3, OSER1, CD52, IFIT2, PPP2CA, DNAJA1, ZC3H12A, NPC2, PRKAR1A, BOLA3, BFAR, DDX60L, CCPG1, ANXA11, CD3G, PRMT2, CAMLG, TTC3, IRS2, RNF7, SPSB3, RNF139, L3MBTL3, RAB5C, MMP24OS, ACAT2, NINJ1, MTDH, FMNL1, EIF3K, GTF3A, EIF5B, SLIRP, G3BP1, C19orf53, TRAPPC3, SNRPE, SIK3, EIF3E, WDFY1, TAP2, ITM2A, ZBTB7A, REX1BD, PTBP1, ETS1, PDPK1, DPP7, RHBDD2, DDX5, IFI6, ATP2B1, VPS51, PMM2, ZBTB16, HIGD1A, APLP2, WIPI2, SEMA4D, SPOCK2, GNL3, IRF1, ARIH2, TRA2B, MAP3K5, SIAH2, KLRB1, EPM2AIP1, RPS4X, NRBF2, EIF2S3, NDUFB10, NFKB2, NUB1, RPL23, SEPTIN9, CDK13, ZNF101, RBM15B, CD74, USP10, ALG13, CXCR5, DYNLL2, NCF1, SYPL1, SDAD1, RRP15, GLS, ACTB, MCL1, IL27RA, TBC1D15, ENO1, RNPEPL1, SRP19, SP110, NAA25, BCL7A, RGS2, APOL6, IFIT5, VDAC2, PARP11, CDV3, COX7A2L, RPSA, ABHD14B, CALM1, SRFBP1, MT-ND5, STOM, ATP6V1F, ZNF331, ICAM3, KHDRBS1, MT-ND4L, RAC1, S100A6, PLPP5, UPP1, MAF1, PPP2R2D, ATXN7L3B, GBP4, ADK, HELB, UBC, CNBP, SLFN5, RNF149, ERAP2, PCIF1, KRR1, PFN1, RHOB, SFXN1, ACADVL, LCK, LSP1, AP2M1, KDM5A, MLLT6, ZDHHC20, SLC75A1, SRGN, C6orf62, NT5DC1, PRXL2C, HLA-DPB1, GNB2, EGR1, CUL2, DUSP2, MRPL23, TBC1D10C, EEF1A1, USP18, SMAP2, XRCC6, IER2, RAB11FIP2, YBEY, FLT3LG, SOCS1, HIGD2A, FBXO33, LCP1, HLA-DRB5, MAP3K8, MORF4L2, TRIM56, APOL2, DAPP1, PRDX2, CIAO2B, ARLN, CELF2, FAM133B, UXT, NUCLEOLIN, XRN1, SLC30A7, GTPBP4, DEK, SP100, VPS13C, TMEM243, TCTN1, PHF3, CCDC25, AFG3L2, SDCBP, DNAJB1, HLA-DRB1, BCL11A, MRPL20, C15orf40, IER5, TRPM7, SETD2, SNRPC, PAIP2, ARL6IP4, DDX3Y, MS4A1, ACBD3, MPC2, IL6ST, TECR, MT-ND2, EIF2S2, SIVA1, MARCKSL1, CFDP1, MT-CO2, MAPK1IP1L, CERS6, ZNF267, IP6K1, SLA, ACTG1, PARP14, PPP2R5C, S100A8, HMGA1, TLE5, WDR43, H1-4, DENND6A, FLNA, MTMR14, PQBP1, ISCA1, CD55, CSNK2B, MDM2, BRI3, HIF1A, UBL3, MTHFD2, TMED2, TXN, TMEM170A, NSRP1, OLA1, SLBP, RPS2, TPRG1L, ZFY, STMN1, RAB31, ANP32B, COX5A, SPAG7, TUBA1A, SELENOK, IPO7, GGA2, ISG15, TKT, DNAJB9, SNRPN, ATP6AP2, GZMM, SYNCRIP, P2RX5, IQGAP1, PPP1CA, ZNF292, PAPOLA, SLC25A6, GRB2, LYST, CDC37, PPP1R15B, TGFB1, PHF1, BATF, CHD3, AHNAK, S100A9, REC8, MYD88, LTA4H, YPEL5, GSDMD, FNIP1, ARL4C, CTPS1, EIF4A2, ZC3HAV1, NOP16, CALM3, SKAP2, CD81, POLE4, GATA3, SDF2L1, HIP1R, SLC25A5, TSTD1, LTAP1, CAPRIN1, VMA22, ATP5F1E, MXD4, PCGF5, IRF2BP2, GBP5, TXNIP, KLF2, GYPC, RBM22, TCF4, CLIC4, FKBP8, NEIL1, NFKBIA, STX7, CD2AP, UBB, OAS1, FAM162A, USP15, MRTO4, IRF9, CNN2, SLC35E1, TNIP2, TP53INP1, SF3B1, LACTB, PNPT1, SNX9, DEDD2, MCUB, TASOR, TIPRL, U2SURP, IRF7, CCNL1, LNPEP, CACNA1A, RBM38, TRIM38, METTL16, ALPK1, PRF1, SH3BP5, NCR3, EIF1, KLF13, ARL6IP1, PROSER1, PPIG, SASH3, NAP1L4, LMNA, CYB561A3, UGCG, NOP53, SF1, RIF1, NT5C3A, MARCKS, APEX1, LYN, CLMB, CCNH, XAF1, NAE1, SPTY2D1, PRDX4, CTSW, SSR2, EVL, LARP1, TRIM8, ITGB2, GABARAPL2, RHEB, HYCC1, HSPA9, EVI2B, ZBTB1, NLRC5, CNIH1, SCAMP2, DNAJC3, BCL2, SETBP1, NUP54, TBCB, CCNDBP1, CCR7, PHF11, HNRNPK, TAGAP, TAP1, ZNF394, TRMT112, GPATCH4, JMJD6, BUD31, PPP1CB, CELF1, WBP2, ATP6V1G1, IFIH1, ATP5IF1, TXK, SBNO2, THUMPD1, EFR3A, EIF5, CACUL1, SREK1IP1, ZNF24, KLHL8, RHOH, MBD5, IL32, VOPP1, STAP1, IL15RA, CASZ1, EXOSC6, ARID5A, FXYD5, PDLIM2, PSMB8, PCNX1, PPP1R15A, TRNT1, RAB8B, CCDC66, PIK3IP1, HDGFL3, PRDM1, PCF11, SMG7, ALYREF, SRRM1, EIF1AY, ZNF644, TP53BP2, UHRF2, RACK1, GABARAPL1, CD3D, PSMB9, MIA3, SERPINB9, ADAR, COTL1, SUMO1, IFI44L, GZMB, PPP4R2, CUTA, TRAF4, IFI27L2, NME1, BBX, RAB29, EIF4G1, ACAP1, BTF3, IFITM1, RNF145, RPS17, ADD3, POLR1D, SNX29, RAB22A, ATP6V0B, PELI1, LIMD2, ZNF706, ZC3H7A, UBE3A, APC, NDUFS5, SH3KBP1, DYNLT1, NABP1, SYF2, LUC7L2, SUMO2, S100A10, CDKN1B, FBXO6, SAMD9L, TMSB4X, MAPK3, RSRC2, DUSP1, MYADM, EIF3G, SQSTM1, STRAP, ELK4, DUSP11, STAG3, GTF2B, PHB2, MOB4, SWAP70, FCMR, PARP9, DDX39B, PUM3, CHD1, TNFSF10, CD47, USP22, ANXA1, SNAPC1, TRAFD1, NSD3, NMI, METTL9, NCOR2, KLRD1, YPEL3, ZFP36L1, SRSF9, WSB1, DDIT3, HLA-DMB, MAPRE2, ZCCHC2, SF3A2, MXI1, THEMIS2, HSD17B11, MT2A, PGGT1B, GPRIN3, EIF3L, EPSTI1, ANXA2R, IFI35, ZNF302, VMP1, ATP5ME, PSMD11, CD83, PNPLA2, LITAF, ELL2, FOSL2, AKAP17A, YBX3, CIZ1, MRPL55, H4C3, CLIC1, POU2F1, BRD4, SAT2, USP16, SUN2, LYAR, TAGLN2, KTN1, VAMP5, TMEM238, PHC3, BEX4, PSMB7, DOK2, FBL, RIPK1, KLF9, HMGN1

Column: Table2.xlsx-NK-names
Genes (1905): RBX1, PTPN1, CYTIP, METRN, TYROBP, APBB1IP, GSTO1, DENND6A, RGS9, MARCHF5, MINDY3, NSRP1, HADHA, MTHFD2, IP6K2, CRYBG1, MTCH1, DENND11, GALM, TNRC6A, RPL13A, PER1, DNAJB6, IFI44L, H1-2, XRCC6, EIF5A, MDM2, PMF1, NPC2, KIR3DL2, FCER1G, OLA1, MCUB, MAP3K1, ITPRIP, EMD, GNA13, PIP4K2A, KPNA6, CNOT2, PIN1, ATP2B4, PPIG, VPS53, USP36, OGT, KAT6A, RGPD5, ATP5MC1, EIF1, IRF2, ITGB2, CXXC5, C1orf56, COQ10B, SUPT5H, SPTAN1, NCK2, ZFP36L2, PSTPIP2, COX7A2L, WDFY1, VAPA, KLF11, PTRHD1, LAT, MIA3, APMAP, AATF, PIM2, EIF3L, LPIN2, CHST2, VIPR2, GNL3, DUSP11, SNX18, DCTN2, RPL5, KIR2DL3, SOCS3, KRT86, LILRB1, ANXA2, TOX, COX4I1, H1-10, EEIG1, HNRNPD, NDUFA3, TUBB2A, TAF10, C1orf21, CTNNBIP1, SYF2, VASP, ZNF394, B3GNT7, THOC1, RPL4, H2AC25, LEPROTL1, SH3GLB2, RPS24, BTBD1, CCNL1, DNTTIP2, EIF3G, RNF13, ANKRD12, FOXK1, IRF2BP2, HMGN3, PHC3, IDS, SF3B5, VPS13C, SECISBP2, RNF138, RBM7, IRF9, TCEA1, UBE2V1, UAP1, POFUT2, AP1G1, SFT2D2, BIRC2, SAP18, TOMM7, ERAP2, TGIF1, SRSF3, SELENOH, PJA2, ARID5A, CD300A, METRNL, ANAPC16, CPT1A, F2R, BLTP1, TMEM50A, PRKDC, LY6E, SRGN, AKAP7, SBDS, RAB22A, BAD, SLC20A1, FOSB, TENT4B, AKIRIN1, N4BP3, MCTP2, ZNRF1, ATP5PO, DDX18, CCL4L2, INO80D, ANKRD36C, RPL13, NT5C, MAN1A1, PERP, BATF, NELFCD, PPM1K, RALY, IL16, UROS, RCE1, CSRNP1, UBE2G1, ACAT2, PABPC1, AP3S1, DDX3X, PTPRJ, PRELID1, FERMT3, EEF1B2, GPR108, ATG4D, H3-3B, MYADM, GADD45B, CD247, CNTRL, CMC1, IL6ST, MRPL55, RACK1, RHOG, TPST2, EPS15, YWHAQ, RIPOR2, CTDSP2, RPS16, PARP4, ANXA6, ITGAM, IL2RB, TMPO, TMEM9B, ZFAND2A, STX4, TENM1, SNAPC2, HTATSF1, STAT4, IL32, PUF60, RPL30, PTGER2, TTC38, EIF6, ITM2A, XRN2, SLC25A39, UBE2S, CD38, ZFAND2B, DCTN5, FAM3C, FBXO6, TPT1, CD48, UBXN4, USP3, DENND10, C1orf162, H1-4, PSMD8, ELOVL1, CCDC186, MAP2K7, HLA-DQB1, SELENOW, CLEC2B, LYN, CNBD2, TGFBR3, VMP1, SNRPC, ARHGEF3, CD44, TECR, ARL8A, PLEKHF1, NDUFA9, ACTR1A, DIS3, SFMBT2, FHIP2A, BEX4, DGKD, STAG2, SESN1, SAT2, SUN2, TSC22D3, UQCRB, USP15, PEX26, IFIT1, MTSS1, SUPV3L1, VAMP2, MAPK1IP1L, ETS1, ZBTB38, BCL7C, MLC1, SASH3, PELI1, ZNF136, PICALM, MTX3, LAPTM5, LRBA, PRRC2B, CDC14A, BACH1, MRPS30, HSPA9, MAP2K2, IER2, CXCR3, ISY1, DAPK2, EIF3K, SUMO1, AKAP17A, UBE2M, CAND1, SNRPN, TFAM, GBP2, RHEB, PBX4, PSTPIP1, GPSM3, GAPDH, REL, ZAP70, TTC14, MIB2, CMC2, SMG1, ARF1, YWHAH, SAMD9, ATP5MG, NR4A2, TPRG1L, OAS3, ZNF106, GABPB1, CHORDC1, MRPL20, CD3D, CEBPZOS, FAM43A, XIAP, HPCAL1, ABT1, TMEM109, AGO2, GK5, KLF6, VPS26A, POP5, MPHOSPH10, TNFRSF14, ZNFX1, SEC61G, MFF, PFDN2, YTHDC1, PIM1, SS18L2, CAMTA1, GOLGA4, GIGYF2, ZBTB1, TM9SF2, IRF2BPL, KLRC2, NDUFA5, ARL6IP4, SMIM7, CD83, CD226, MYO1F, ELOVL5, OASL, AAK1, NFKBIA, PMM2, SYNJ2, ATF7IP, ATXN10, YIPF4, CCNL2, IFIT3, C6orf62, CCNY, PUS7L, FAM133B, GSPT1, FOSL2, EIF3I, H2AZ2, ELP5, MIDN, TRERF1, PTCD3, CDC42SE1, S100A11, USP8, UBA52, UQCR10, EEF1E1, MRPL9, GNB2, ARGLU1, STK4, MOB3A, U2AF1L4, ANXA2R, SLTM, CPD, MAPK1, SMARCC2, MAPRE1, ERAP1, ATP5IF1, MGAT4A, ADAM17, KLF9, KIF13B, CCT7, SMAD7, HAUS6, DDX46, WNK1, ARCN1, BEX2, ARHGDIB, GBP4, TMEM156, PTMA, VSIR, CDK12, MED13, BST2, GYG1, LITAF, RAP2C, GLRX, HLA-F, RPS25, H3-3A, GSN, EIF3A, ALKBH7, HERPUD1, ABHD14B, PTPN6, AKAP5, KLRD1, CNBP, DUSP2, PYCARD, RHOF, PDCD7, BTBD6, AP2M1, ACBD3, MPST, NCR3, RPS27L, DLD, JUNB, KDM5A, ITCH, CNPY2, GBP5, TYMP, RFFL, UPP1, SRPK1, LMNA, LDHB, UQCRC2, CCL3L1, RAB4A, ZRANB2, SEPTIN1, ZKSCAN1, ESYT2, PAIP2, SAMHD1, TXN2, AMD1, GZMH, EIF4G1, PARP8, RPLP2, MOB4, RPS14, HYCC1, KDM6B, PEX1, POLE3, MLF2, NR1H2, HNRNPA0, SLMAP, S100A8, RNF114, CUL3, TNFRSF1B, RPS3, ANKRD44, STMN1, MCOLN2, HSH2D, USF3, MED19, PQBP1, ADAM8, B3GAT1, PDIA6, SLC75A1, HMGN2, RPL9, ARF6, NFKB1, XPO6, SOCS1, PFN1, SLFN12L, MDFIC, COMMD7, EIF3M, PTPRA, TAP1, SARAF, PELI2, MYCBP2, LAG3, AKAP13, PTGER4, CD84, CTPS1, BTG3, XBP1, TXNL4A, IQGAP2, PHF20L1, MSI2, MICOS13, RBM8A, CEP95, DOCK8, CNOT4, KDM6A, CLTA, ANXA1, NECAP1, PCBP2, SRA1, PRNP, KANSL1, ATP5PD, CBX4, TRPM7, SUMF2, PPP2R5C, DYNLL1, HBB, TRAPPC6A, ITGAE, UBE2Q1, NFKBIB, MT-ND4L, SLF1, DTHD1, NKG7, VPS29, MAP3K12, GNG2, LEPROT, VAMP8, MT-ND5, COX5A, SELENOK, MYO9B, TEX264, NOP53, DDHD1, NDUFB11, PPP1R10, CLTB, RPL23, RNF7, SYTL1, TRAFD1, APEX1, RGS2, PSMF1, KTN1, VDAC2, CHD2, ZFP36L1, PNPLA2, LAIR2, CD55, BUD31, SEMA4D, TMED2, TRIM28, NBL1, ZNF787, EPSTI1, IL12RB1, COPS2, MMP23B, GNAS, TMX4, RPS15, RASA3, ZDHHC7, C5orf24, CCND3, ZBP1, RPL29, CTDP1, ARID1B, HSP90AA1, AREG, WDR33, PNN, KRTCAP2, EP300, ZNF506, BCR, TBC1D10C, EIF5B, SOX4, RPS12, COPS8, SSH2, BTF3, ATP2A2, SNX2, VMA22, GATA3, TP53INP1, SPG7, GLUL, LMAN1, RESF1, DUSP10, SET, IL7R, CD47, JMJD6, ARID5B, DYNLL2, M6PR, RPL37, SNRNP200, OARD1, ACAA2, HSD17B10, PSME2, CAPZB, RPL11, CORO1A, RARA, IFRD1, CPEB4, PCF11, C21orf91, PCIF1, HPGD, CDCA4, AFTPH, PITHD1, PMPCB, CENPX, XRN1, CFL1, RNF168, ABHD2, SLFN5, NRDC, SUPT16H, FAM89B, CCL3, ZDHHC6, HSPE1, SRPRA, ATP6AP1, PARK7, LRRC75A, PPP1R18, ELL, MKRN1, TIMM17A, PARL, GTF2B, ARHGAP25, RRAS2, ALKBH5, HMGN1, CASZ1, SERPINB1, TAGAP, TTC19, CHST11, KLF10, MAML2, POLR2M, EIF4A2, RPL36AL, PHACTR4, LAMTOR5, HDGF, BRD10, MIER1, PPP1R35, NAIP, FLOT1, ZC3H12A, NOL9, DENND4A, CALM1, HMGXB3, PML, CDC50A, FIS1, SLC25A24, PTGDS, POLR2I, SRP9, ITK, SYNCRIP, CCDC6, TCF7, RPS15A, HBA1, UBB, PRF1, ISCA1, SAR1A, NFU1, PLCG2, RIOK3, PTPMT1, MEX3C, DDX52, STK17A, NFKB2, RAB18, EIF4H, SRSF4, PIGT, TSTD1, YAF2, ARFGEF2, MT-ND1, CRY1, ATF6, LGALS1, SETX, WDR82, ZNHIT6, NRDE2, BRK1, XCL1, CERT1, TBX21, TSPAN3, HLA-DQA2, KLRB1, PDCD4, NDUFAF8, YPEL3, MARCHF7, PPP6C, RPS6, MATK, RECQL, TMBIM4, MTR, KIR2DL4, HAPSTR1, LLGL2, RRAGA, RNF166, ARHGAP9, B4GALT4, MAP3K8, CMTR1, CHMP1B, TSPYL2, YTHDF2, RAB9A, CYBA, AP2B1, DAZAP2, SCAND1, USP11, CCT6A, DNAJC3, PLEKHA2, ENC1, ATP8A1, ZC3HAV1, RAC1, GPATCH8, ISG20, EMB, RNF125, PPID, PGGT1B, UNC119, EIF3J, PRDM1, ATP5MC2, FYN, DCTN3, MX2, UBE2D3, SVBP, PDCL3, WBP2, PDIA4, APOBEC3C, TSLIG1, PGRMC2, HELB, EEF2, LGALS9, UBE2R2, RPS23, EIF2S3, CAPN7, SUB1, HERC1, SMC1A, NUDT16L1, BAG5, TSPAN14, POLE4, C12orf75, CYC1, CASP4, ZNF331, MVD, ATOX1, STX8, SMDT1, TSR2, TRIM22, TXNL1, HLA-DRB1, NPLOC4, TMEM219, ST3GAL1, GADD45A, AK3, RTF2, METTL16, RPSA, IFI16, FUBP1, SUGP2, RBM26, SERTAD3, PTPN12, LGALS3, NDUFS5, LCOR, C1orf52, ODC1, NFIL3, DOCK10, MXI1, PHF3, SEPTIN6, LASP1, PITPNC1, STAT3, IDI1, CD37, FUNDC2, DAP, RFC1, MCMBP, CDKN2C, HBP1, CWF19L2, UGGT1, TBPL1, OXNAD1, HLA-DPB1, EIF4E2, HAX1, ATP2B1, NIPBL, SYTL2, TCOF1, H1-3, RELB, C1orf174, MAP4K5, ARL4C, GPX4, MT-ATP8, XPO1, SUMO3, MVP, SIRAL2, RPL37A, RPS28, PPP1R16B, PSAP, MT-ND3, NDUFA13, MRPL43, EIF4A3, SMS, RPS13, PIK3IP1, UBXN2A, SEPTIN9, BCAP29, VIRMA, PDCD10, PBXIP1, DNAJB14, IMPDH1, ANP32B, TMEM179B, NINJ1, DUSP1, DYNLT1, CD53, PAXX, DYNLRB1, NARF, SMARCA2, PSMB3, ENY2, ATXN1, POLR2G, HBA2, CHD3, CAMLG, N4BP1, CFLAR, GTF3C1, FTH1, ANKRD13D, RNASET2, NDUFAF4, TUBB, ABI1, TSEN54, NICOL1, CBLB, RPN1, RTRAF, NOL8, EIF4A1, YWHAZ, XAF1, MRPL10, RB1CC1, DHRS7, CMIP, ZFX, RPL27, KPNA2, MAP2K3, EPM2AIP1, LIMD2, ENO1, APOBEC3G, MT-ND2, TPGS1, RPL24, ANXA5, STAG1, DNM1L, PKM, HAVCR2, SETBP1, IFITM1, SUZ12, SPSB3, PRR13, ZNF652, SLC16A4, HINT1, CHCHD2, SON, CCDC85B, CCNG1, JAK3, RPL22, YBX1, DBP, ZFC3H1, SREK1IP1, JAK1, TMSB4X, BRI3, EIF3H, SRPK2, TIMM8B, DBI, PTPN4, REC8, NCOA7, CIRBP, ZNF431, NKAP, TYW5, FBXW11, PTPN7, BIN2, TLE5, SLK, EIF1AY, TMEM256, UBE2F, SYNC, SDF2L1, MAZ, SLC2A3, PPM1A, SNX6, MED30, EVL, CLIC1, SLC25A5, CELF1, VPS26B, ZBED4, HSPA4, SH3BP5, PHKB, PRDX6, TSG101, RHOH, ZNF92, WIPF1, CNN2, SRSF10, IER3, SEC61A1, CHP1, GIPC1, MOB1A, POLR2K, FNDC3B, ATP5F1B, TACC1, RBM22, EFHD2, EBP, FCGR3A, HNRNPDL, BORCS7, RSF1, CHLSN, TRAF4, C6orf136, FAM177A1, DDX1, EMP3, SYTL3, TOMM5, BCL7B, ARL6IP5, BNIP3L, ARRDC3, ITGB7, DICER1, BCAS2, CLDND1, IKZF1, SDE2, GZMM, FOXN3, GLTP, USP33, CD2, TCEAL8, USP7, ZNF644, MXD4, ATM, MIF, NOP10, NOM1, SZRD1, JPT1, TANK, CCNH, CITED2, ATF4, YBEY, PRP4K, NSA2, PRELID3B, USP47, RNF149, CSNK1D, RAB11FIP1, S1PR5, HLA-DPA1, RETREG2, STARD10, MOAP1, ARAP2, ARMCX6, APBA2, NMT1, TM9SF3, TOB1, KXD1, ABHD15, RPL35A, IER5, NDUFB5, FAM107B, EMC10, PLSCR1, EML4, AMZ2, CLTC, TMEM123, GORASP2, PAXBP1, SLU7, DMTF1, G6PD, EIF3D, MAPRE2, ADAR, ZNF302, WHAMM, DAD1, CTSC, RPP38, TEN1, DDIT3, KIN, FBXO7, ZCRB1, PET100, FBXO33, MRFAP1, PLEKHO1, IFIT2, PUM3, LRRC8C, FKBP5, NMI, ARF5, ATG5, TUT7, ATP6V0E1, MEAF6, SCML4, RAP1A, RPS5, CKLF, SNRPE, SRSF9, ACTG1, LSM2, CGRRF1, SELENOM, FOS, PFDN4, SDCBP, PNRC1, EMC6, SUMO2, PRXL2C, TSPAN32, JUND, UPF2, ALG13, SP100, ERICH1, TASOR, ATXN7L3B, CHMP4A, EZR, RBM38, DGKE, TRIP12, CXCR4, RAMP1, RETN, SAMD3, FMNL1, ALYREF, SCAMP3, SEC11C, RTN4, TRIAP1, EFR3A, LTAP1, PGLS, RBM28, MRPL44, BBX, SERPINB9, HNRNPA1, NPC1, RIPK2, IBTK, ZFAND1, NR3C1, RBIS, CD3E, RHBDF2, MOSPD3, CWC25, ARPC4, C19orf53, SLC25A33, RAB8B, HSPA5, MRPL54, GBP1, STAT1, SNX14, BIN1, KLF2, RFLNB, TUBA1B, PPM1G, RAB11B, LAPTM4A, SLC35E1, OTULINL, BFAR, RNF126, GRK6, COPB1, INPP5K, UQCRFS1, CNOT6L, PRR7, RAB1A, RAB37, NAE1, APLP2, ACTB, ANKRD49, TKT, MTLN, GSDMD, SQSTM1, RBPJ, NFKBIE, NIBAN1, IP6K1, CSNK2B, CDC42, RAB5C, HAPLN3, FAU, ANAPC7, AHNAK, INSIG1, RO60, TRIM23, F8A1, PEBP1, DAZAP1, HELZ2, NKAPD1, SKAP1, PTPRE, TRA2B, RPS27A, FNIP1, ZNF428, ICAM3, SLC16A7, CAPRIN1, POLR1H, PSMB6, FDFT1, OGA, PPP2CA, DCXR, ATP6V1H, CCNI, ZCCHC2, ICE1, PSMA6, HMGA1, RPL3, PDZD8, PPP1CA, RASSF1, SLC7A5, PRDX4, XPC, TXN, EIF2A, SLAMF7, IPCEF1, DDX60L, HSPA8, UXT, MKNK2, HIGD2A, VPS28, SIPA1, PFDN5, RIF1, CELF2, TRMT112, LONP2, STRAP, IFI44, CHMP5, SPATA13, PIK3AP1, ERN1, ZC3H18, RAB11A, API5, SLC4A7, SUPT4H1, DYRK1A, NAP1L4, GAS7, COX17, HDDC2, PLIN2, NPM1, RPL32, CCNT1, TMIGD2, CEP350, MPC2, SPOCK2, TUBA1A, RC3H1, ANP32A, OSTF1, ATP5F1A, SCO1, LYAR, IMP3, SLC35D2, IRF7, KGD4, UBE2N, RPS7, FNBP4, TFG, RAB8A, THOC2, ERP29, LMTK2, CCNB1IP1, TSC22D2, PPP1R14B, ATP5MC3, PRKX, TAGLN2, SEC22B, TUFM, RPL21, YRDC, MAF1, RPS18, RPL28, PSMA1, PPP1CC, TSC22D4, RPL19, BSG, PRDX5, IFNG, STIM2, TTC32, UCP2, FXYD5, HLA-DQA1, ZFAND5, TRIM38, SH2D1A, ALDH9A1, ASCC3, SEM1, HDAC7, COMMD5, IGBP1, IGF2R, ZNF518A, CISD3, KPNA3, ZC3H7A, MALT1, LNPEP, MZT1, MX1, ARHGDIA, PHB2, PIGC, BBLN, S1PR1, RNF19A, PACS1, BRD1, EIF3F, ISG15, PCNX1, ARRDC2, MT1X, ARPC1B, RNASEH1, RPS4Y1, RPS4X, YIPF5, MORF4L1, DNAJB1, GRK2, NDUFA6, BPTF, PSMC1, MRPS21, HSD17B11, MECP2, HLA-C, RNF11, UFM1, PRPF40A, CD69, DGCR6L, ASXL1, METTL26, ATG3, FAS, KIR2DL1, MZT2B, MAGT1, ZNF430, MXD1, RPL12, RPS11, HSP90AB1, CYFIP2, TRABD, IFITM3, DYRK1B, ECPAS, SHFL, BHLHE40, G2E3, FOXP1, NOSIP, CYCS, CXorf38, SF3B4, ACAA1, CCDC124, SMAP2, ROMO1, BCLAF1, ZZEF1, SLC3A2, CIMAP1B, XCL2, SYNE1, CD7, TXNIP, MLF1, ITGB1, ATP5PB, LUC7L3, NPIPB5, CREM, MAP1LC3B, PSMC5, NHERF1, SELL, MT2A, SSBP3, OAS1, ARPC5L, UBE2B, TNFAIP3, MORC3, SF3A2, PPP1R15A, CAPNS1, BBC3, WAC, RPL18, OAS2, RGCC, SH3BP2, PKN1, U2SURP, PCBP1, EIF3E, SERF2, HERC6, PRKRA, HIF1A, SPPL2A, PPA1, LSP1, RPL7, NCOA3, MADD, CEBPB, PHAX, CCL4, CCDC25, MT1E, KMT2E, BCCIP, PDE4B, SH3BGRL, TSPYL1, UTRN, PPP2R1A, SF3B1, PTP4A1, UBASH3B, RAB7A, EVI2B, STARD3NL, HNRNPA2B1, TUBA4A, GDI2, CDK11B, TGFB1, ASH1L, ATP5F1C, NENF, MBP, ZNRD2, IFI6, NABP2, SERTAD1, CD99, ELK3, DDX21, NOL4L, JOSD1, LDLR, IFIT5, TPM3, FABP5, LMNB1, ARID1A, RAPGEF1, BIRC6, OTUD5, PIM3, WHRN, FKBP3, FRAT1, PARP12, CHD8, BABAM2, SNU13, IL10RA, PPIA, CDC34, SMCHD1, DYNC1LI2, COPS3, CTDNEP1, OFD1, FKBP8, SREK1, C16orf54, S100A12, RHOC, SPATA2L, TRIO, EIF2AK2, SRSF2, FAM91A1, EEF1A1, ROCK1, RWDD1, SLA, EFCAB14, RASSF5, SAP30BP, JUN, DBNL, HIPK2, NDUFS4, NAPA, CTSW, CEP68, PHF11, CCT4, MAPK8, LTV1, KLF13, WARS1, HSP90B1, BRD7, NME1, RPL26, STX11, HAT1, LYZ, RGS10, VPS51, TNIP2, ANKLE2, ARPC3, SFXN1, NDUFA11, MAGOH, RSL24D1, CCDC88C, EPB41, BIRC3, RPS2, RPL10A, MRPS31, RNPC3, GALNT10, TM2D1, SLC15A4, EMC4, CDC37, SPCS3, CD58, SYNGR1, SEC14L1, PRMT1, TAP2, PARP14, SHROOM1, HLA-B, MYOM2, IFI27L2, IKZF3, TENT5C, RPL15, RPS6KA3, ATP6V1G1, MRPL42, S100A10, HLA-DRA, ACAP2, MYH9, P2RX5, TWF2, POLR2L, ADRB2, UTY, MAFF, LCK, EIF4E3, MEF2D, LDHA, MON2, DDX17, DOK2, TBCB, IRS2, IFFO2, RASA2, OSER1, METTL9, JMJD1C, SRRT, ZNF26, CLIC3, SIK3, SF3A1, RPS26, IL15RA, DTD1, KIDINS220, NBDY, RRBP1, NFKBIZ, NSD3, PTS, SNRPD2, B4GALT1, PRKCH, SRSF5, RPL8, IFITM2, MKLN1, DENND4C, ATF7IP2, SSB, GZMB, BTG2, SLIRP, HERC5, CPQ, SLC25A38, CIAO2B, DTX3L, G3BP1, RPL31, STAT2, CAB39, GAPVD1, CD160, CNIH1, TOMM22, TXK, TNFSF12, FTL, VEGFB, NDUFB6, STOM, PRDX1, GNPTAB, BCL3, ZNF274, DDX3Y, POLR2C, AFF1, MSN, NUFIP2, LAP3, SYPL1, KLRF1, FAM50A, B3GNT2, RPS8, DDIT4, SSNA1, TFDP2, SSR2, FBXO34, RPS3A, SNTB2, TBCA, COPA, CD164, ZNF91, MRPL22, TRIP11, RPL14, LACTB, LARP4, WDR43, RBM18, GYPC, YPEL5, RPL23A, ZNF280D, YTHDC2, CFAP20, ZNF101, FOXK2, DNAJA1, SPTY2D1, CD3G, ARHGAP15, CMPK2, IFI35, SPAG7, SBNO2, PTPN22, SP110, CLIP1, TBL1XR1, N4BP2L2, GATAD2A, SPATS2L, RAC2, UFC1, ITGA4, ABHD17A, MACF1, CDK11A, PSMD11, C9orf78, RAE1, PHIP, DDA1, RBM6, TOM1, ZDHHC20, PRMT2, RPL6, ATP1A1, FOXO1, DDX39A, ITSN2, PTMS, RPAP2, UBC, LSM4, COX8A, DRAM2, PTK2B, CENATAC, SIRT2, ERMN, SLC25A3, SMARCC1, CTSD, PIP4P1, MAF, TGFBR2, UTS2, PDE4D, DDX39B, NEMF, EEF1D, SF1, DDX5, DUSP8, FSAF1, RAB27A, NSMCE3, CD81, RBCK1, MBTPS1, RPIA, SRRM1, UBE3A, CACYBP, S100A9, CUTA, DEDD2, SEC11A, RPS17, UHRF2, FBL, ST13, CCT8, ANKRD11, RNF113A, B4GALT5, SLC25A6, HLA-DRB5, MYDGF, LCP1, POMC, FAM162A, RNF139, ZBTB44, OXA1L, SMAD5, TBC1D15, GHITM, RPL41, SIAH2, FKBP11, USP34, NACA, GNAI2, PNPT1, MARCKSL1, ATP6V1F, RNF169, GID8, RSAD2, ASMTL, ZFYVE28, RPL34, MLLT6, USP24, RASGEF1B, SLAIN2, SYNE2, LAX1, POLR1D, RELL1, PSMA7, DYNC1H1, H2AJ, SHPRH, APC, NUDT15, BTG1, RPL10, SIPA1L1, DPP8, WDR70, TDG, MYO5A, PHF1, YARS1, SAMD9L, HYCC2, UBXN1, ANXA11, HNRNPF, MT-ND6, REX1BD, RNF213, SLC2A4RG, ZNF326, GPRIN3, PARP9, PPP1CB, TRIR, MINDY2, ZFP36, SH3BGRL3, PTGES3, PLEK, APPL1, NXT1, NECAP2, S100A4, RAP1GDS1, RPL7A, FKBP2, FHL3, GZMA, AP3M2, VPS13A
